Paper: PMC8096435
Gene lists read by software from the paper's tables and supplementary files (Rummagene). Names were converted to human gene symbols, whatever the organism studied; row order is not kept.

Column: elife-68536.nxml--Primary_antibodies
Caption: CDX2SOX2YAPPhospho-MYH9 (Ser1943)MYH10PRKCz (H-1)AQP3CDH1ATP1A1
Genes (7): AQP3, ATP1A1, CDH1, CDX2, MYH10, SOX2, YAP1
